Paper: PMC5673025
Source: Rummagene, which extracts columns of genes from supplementary tables. Genes are given as human symbols even where the study used another organism, and not in the table's order.

Column: ijo-51-06-1625.nxml--gene
Caption: in the liver and RIMS1, HTT and KLHL24 in the brain (Fig. 9 and **Table III**)  CircRNAs shared in different tissuesARID1AMAN1A2MIER1NUDCSTX6USP48FAM208BFBXW4RILPL1ZC3H13FKBP3NEMFPNNRBM23ANKRD12MIB1NRNPM HZC3H6PPP6R2RNF168RSRC1SEC62FBXW7LARP1BCDYLDEKZKSCAN1ASPHCSPP1EMC2KIAA2026UBAP2
Genes (31): ANKRD12 ARID1A ASPH BRD10 CDYL CSPP1 DEK EMC2 FBXW4 FBXW7 FKBP3 LARP1B MAN1A2 MIB1 MIER1 NEMF NUDC PNN PPP6R2 RBM23 RILPL1 RNF168 RSRC1 SEC62 STX6 TASOR2 UBAP2 USP48 ZC3H13 ZC3H6 ZKSCAN1
